Gene lists read by software from the paper's tables and supplementary files (Rummagene). Names were converted to human gene symbols, whatever the organism studied; row order is not kept.

Genes (1704): RNGTT, HEBP2, C15orf40, NDUFA11, GSTO1, TMEM50A, MT1G, KMT5B, GBP2, BIRC6, NDUFC2, C9orf78, MED11, SAR1A, NDUFA8, CYTIP, HSPA1A, ADAR, IPO7, COPB2, HSPA1B, MX1, SP100, SH2D1A, RGS16, KIN, BRMS1, ZC3H12A, DUSP1, COXFA4, TWF1, HSPA8, CMC2, STAU2, ZMIZ1, PRR13, DNAJB9, ATP5MC2, REXO2, GLS, ADAM8, ATF3, TBK1, CSTF2T, PARK7, LARP4, CCSER2, OAZ1, USP38, CBX3, FUBP1, RUNX3, PGRMC2, SOAT1, ERCC6L2, RAP1B, MCM4, MRPL34, SMCHD1, PHYKPL, MT-CO2, SMAP1, SET, ATF7IP, MAX, ERAP2, SLIRP, USP47, HNRNPL, MAPRE2, MIA2, MYL6, SLF1, ARPC1A, PSMC2, LY6D, YY1, LPIN2, PTBP3, RBBP6, CHCHD2, PLEKHA1, RASSF1, SREK1IP1, CD83, SSR1, S1PR4, CHD8, HNRNPU, WIPF1, MAGOH, TTN, CASP3, SREK1, TRIM33, CSTA, SETD5, GOLGA3, C1QB, ADGRG1, UBXN2A, CSNK2B, SQSTM1, RASA2, XRCC1, GLT8D1, CCDC12, RPL10A, IFITM2, LRIF1, SSH2, DR1, NDUFS7, ARL4C, LAPTM4B, ID3, SCAPER, CCDC91, ELF1, NONO, H1-2, RAD23B, EP400, DNAJB1, ATP5MC3, HMGN1, TANK, ACP1, EIF3M, CRTAM, SMAD2, ATP2B1, ZNF655, MIER1, ABCF3, COQ10B, MPHOSPH8, YTHDC2, VAV3, HNRNPH1, XAF1, YME1L1, MYO9B, N4BP2, MICAL2, MBNL3, PDCL3, RPL34, ASCC3, HNRNPA2B1, DNAJC3, ABRACL, ATF4, ARPP19, ETFA, ATL2, MCM5, FBXW2, ISG15, IQCB1, TIMM23, RABAC1, CLIC3, IFI44, GOLGA7, DCXR, PPIE, CTLA4, CAPG, HYCC1, SOD1, CMTR1, VAPA, SEMA4D, EIF3K, C19orf53, CCL3L1, PSEN1, EDF1, RPL15, FMR1, PSENEN, TCF4, RWDD1, RPL13, ATP5IF1, HOPX, ATP5F1D, H1-3, PPHLN1, FXYD5, NDUFB1, CUL2, RPL27, PHF14, RBPJ, MRPL13, IDI1, C14orf119, RSF1, ECHS1, ACSL4, NDUFA1, MAPK1IP1L, SPRY1, RPS2, GRN, PTPN1, SYNE1, KRAS, SNRPB, FTL, IL2RB, ITGB2, EVL, PSIP1, SERTAD1, TUT4, RPL22L1, ABLIM1, TMCO1, CBLB, TSLIG3B, DNAJA1, NIN, GNLY, SHISA5, PFDN2, RPL38, UBA6, PDS5A, SUCLG1, DCP2, OXNAD1, AHR, RFC1, HYCC2, SERBP1, RPL28, CDC14A, UBL5, GNPTAB, OSTC, CLNK, RPL13A, MRPS18B, GPATCH2L, PPP2R5C, ATRAID, ST13, IFI35, PTPN4, FAM177A1, TAGAP, MZT2B, PRKACB, RGS2, ZRANB2, RNF213, RXRB, CD3G, SPRR1B, TSPYL2, AFAP1L2, RSL1D1, EIF3E, HLA-A, MARK3, EML2, HSPB1, VAMP2, CCNDBP1, SRFBP1, DEGS1, TXN, IFI16, CASP8AP2, VPS13C, GPRIN3, UBE2A, DDX59, NUDT5, RBBP4, COMMD8, CCND2, SLK, ZFP91, RIOK3, UPP1, WSB1, CLK1, ICOS, GALT, COA3, SBNO1, SLFN5, DGKD, CIAO1, PBRM1, NDUFAF3, EIF4A3, RALB, REX1BD, RBM3, CTDSPL2, LBH, PARP15, PLEKHO1, TNRC6B, IFITM3, RPLP2, TACC1, GNA13, MAN1A2, TNFAIP8, TIPARP, C3, UGCG, CCL4, RAB35, DSTN, PPP1CC, VAMP8, ETS1, SMC1A, HNRNPDL, EPB41, RESF1, TRIM26, TPI1, RPL14, RPL23, PREX1, CCNK, HDLBP, WNK1, MT-ATP6, DELE1, CLPTM1L, MT-ND4L, CAPZA1, ASNSD1, PTPRC, NME7, CD69, TMEM273, CCT8, NCOR1, PDE4D, PSMB9, PITPNB, GABARAPL2, AZI2, ATP2A2, RBM6, RBMS1, NDRG1, HSPH1, ZFC3H1, RNF126, NDUFB11, UBE2E3, MAT2B, BLTP1, HBS1L, RPL29, CD55, PRNP, PCBP1, SC5D, RBL2, ZC3H7B, CBFB, BTG2, UBE2R2, BIN2, HIKESHI, DDX24, YEATS2, ATP5F1C, SDHD, GHITM, IER2, ORMDL2, LSM4, MRPS10, LUC7L3, CD81, SPTAN1, RPS15A, NECAP1, CMIP, SMC5, TMED10, PLEKHA3, EGR1, GTF3C6, NAP1L4, RGS9, RPS3A, FAAP20, BAG3, TMA7, SRSF7, SKA2, MAP4, MRPL14, ID2, SORBS3, ATG4A, RAC2, CDKN1B, ZNHIT1, BBLN, DYNC1H1, SMC4, VIM, LPGAT1, NAA38, KDELR1, PRDM1, HAVCR2, RAB8B, ARPC5, CLEC2D, BUB3, MTF2, PCBP2, ATP5F1A, SOS1, PPIP5K2, CWC25, SMARCA2, SAMD9L, TNFAIP3, CAMK4, DYNC1LI2, AREG, OAS1, CHD9, EIF4B, CIRSR, ABCB1, SRGN, EIF3J, EEF1D, MRC1, CSK, SNX17, CCL5, NCOA3, HNRNPK, MT-ND4, FOSL2, CCDC59, FGFR1OP2, PSMA1, AP2S1, SMARCC2, GUK1, PPID, RHOH, COL1A2, RBM8A, NIFK, MORC3, PPP1R16B, CD101, ATXN10, ARID1A, ST3GAL1, SYNRG, NCAPD3, RNF125, SLC26A11, MPC1, MT1X, TRAF5, PAIP2, NABP1, NDUFA3, CYTH1, MDM4, CIB1, AIMP1, CEP85L, CALM3, EGR3, CEBPZ, MANF, KPNB1, TSR3, NIBAN1, S100A10, MAF, ELK4, VPS8, PGAP6, PTPN7, PNRC1, SCP2, RPL37, ROMO1, ZNHIT3, POLR2H, CD8B, CSDE1, ZMAT2, PAFAH1B1, ELF2, GPR183, IL1B, DNAJC21, PHIP, TOP1, CXCL8, CKLF, BNIP2, KLRC1, PIN4, POLR2L, RGS1, SEC62, PSMD14, DDX23, RPS6KA5, ERBIN, TNFSF10, WDR26, DNAJC8, DCTPP1, TXNRD1, TPMT, OCIAD1, CCND3, MEAF6, IFNG, THRAP3, IQGAP2, SRSF4, EEF1AKMT1, MYL12B, PDIA6, ADAM10, DHX36, SEC31A, SKAP1, RALA, DNAJC4, DOK2, PDXDC1, RANBP9, RAB27A, KRR1, SNU13, TNIP1, USP48, SRSF10, ILK, AK6, PIM2, ZKSCAN1, DLGAP4, IKZF3, DCN, HIF1A, TMED4, ARF6, JMJD1C, PSMF1, CBX5, ATP6V1F, TPP1, UBR5, MFSD6, RPL32, TRPM7, CCT3, SRP19, RASSF5, LMAN2, NDUFA5, GMFG, ZBTB1, NKTR, STAT1, RPSA, HBP1, PPP1R18, POLR2K, PTPRE, CLINT1, WAC, UBE2G2, GTF3A, SLFN12L, RNF181, CSRNP1, PFN1, SPARC, COX20, TRABD, CD59, TMEM14B, SLC38A2, IRF1, REL, MEF2D, IL21R, XRN2, FXR1, COX7B, SERPINB1, RHOB, NXF1, SRSF9, S100A8, PSMD13, HELB, TXNIP, ITM2B, LSM7, ATP5PO, SPRR3, TRIM22, TNFSF4, HERPUD2, CDC42SE1, UFC1, MTPN, CANX, IER3, IFIT2, MARCHF7, PPP1R15A, HCLS1, SP110, SPRR2A, ZNF644, RPL30, RGS10, EIF4G1, TMX4, VCP, MON2, NAP1L1, SPIDR, LETM1, ZFAND5, TRAPPC2B, EID1, MT-ATP8, DNMT1, NDUFAB1, PSMA5, TUBA4A, UBXN1, SLFN12, LPXN, AGAP2, ELOF1, TC2N, TMEM59, DAB2, ZNF37A, JARID2, BDP1, DPYSL2, TGS1, ILF2, TTC3, RPS26, C1D, MZT1, PHACTR2, CSF2, MRM2, SETX, ATR, IFI6, APOL6, HMGN2, DDX46, ATP5PB, ICAM1, RPL35, FLII, DCUN1D5, SAMHD1, NUP50, YBX1, USO1, SCAND1, SPATA13, CD63, RPL9, GADD45GIP1, RAD21, ZAP70, LIMD2, NINJ1, PSMD4, ANKRD36C, TRIM8, KIT, DRAP1, BCL2, KRT86, EIF3G, EEF1A1, AASDHPPT, FAM162A, CCNT1, ZNF683, TMPO, HMGB1, ZC3H15, UBE2F, TPRKB, LYRM2, RSBN1L, RSRC2, RBIS, RPL7A, SH3KBP1, XRCC5, ZC3HAV1, SLC39A6, TAF7, DDX3Y, MMADHC, RPL18, GARRE1, CD3E, CDK2AP2, KRT13, ZFAND6, CYCS, FYN, PTTG1, ISCA1, RPA1, OCIAD2, UBR2, RAMAC, RPS3, PIK3IP1, CD99, ZNF736, PLIN2, MYO1F, PITPNC1, TARBP1, KLRB1, TMEM167A, PRDX6, TSLIG1, DERL2, SNRK, KAT2B, PTCD3, SNX3, TUT7, CD151, TMIGD2, HP1BP3, CD247, RPS6KA3, GUSB, UQCR11, CST7, LATS2, CRYBG1, MRPS21, RPL26, TMEM107, SUB1, MLH1, LRRFIP1, MIS18BP1, RPL27A, RTRAF, ABHD17A, CTSD, CCL3, C22orf39, DTX3L, PSMB1, ARF1, SEC14L1, FBXO21, RSL24D1, RAP2C, CHCHD7, SGK1, UBE2D3, CPSF2, HLA-F, ZFR, GLIPR2, SOD2, RAP1A, S100A2, NDUFB2, BUD31, STAU1, RBM17, AKR1B1, FAM32A, ANKRD13A, UBC, TMEM230, EMC10, FUT8, RRP8, ARID4B, ACBD6, TIMM8B, UBE2V2, ACAA2, SLU7, ENTPD1, S100A7, BRD10, LUC7L, NRDC, LDLRAD4, ATRX, JAML, LTB, CCNL1, HSP90AB1, DEK, TSTD1, PPP3CA, PSMA2, NUP58, RNF149, PSMB3, FYRD1, EPC1, FAM107B, RPAP3, OST4, MBTPS1, MGP, ELOC, SUZ12, VDAC2, MT-CO3, APAF1, APOD, S100A11, NDUFA6, RHEB, RECQL, GPR65, RCOR3, MDH2, IL16, LTAP1, HLA-E, CLIC5, ZMYND8, NDUFS6, RPL19, CASP8, PIP4K2A, TCP1, GYPC, ELOB, SSR4, U2SURP, PABPC1, UTP11, CHMP2A, RPS11, BSG, RPS23, LCK, HDAC1, DIP2B, PTGES3, HSPE1, TFRC, XIAP, NUBP2, KPNA6, CCT2, MTMR9, KIR2DL4, DYNLT3, ADGRE5, ANAPC16, USP34, KRT81, PTGER4, NIPSNAP1, GAPDH, OSBPL8, BTF3, POLB, ADD1, MBD2, RPS6KC1, NUCKS1, LAMP2, XBP1, CCL20, SCFD1, CAPZA2, LSP1, RNF168, ZDHHC20, UBE2L3, FOXP1, AGFG1, RPL24, RPS28, PSMD7, EIF4G2, ANXA7, CD48, HMGN3, ABI1, BIRC3, FAM50A, NSD3, GOLIM4, GPATCH8, COX4I1, ANP32E, RAB7A, KLF9, PIK3R1, RALY, IFT25, EHMT2, LY6E, PSMB8, ESD, USP16, TERF1, GLRX3, SHOC2, ZDHHC17, RPS24, DYRK1A, SCAP, TLN1, APOBEC3G, TMX3, SCNM1, HTATSF1, TMOD3, RNF115, CD2BP2, CSTB, IMMT, H3-3B, ETV3, C12orf57, NIPBL, DYNLL1, OTUD6B, USP14, UPF2, FTSJ3, LSM8, INTS6, NFKBIA, ITGAE, RAB8A, RPS7, SNRPA, FDFT1, THUMPD1, NDUFB9, RPN2, RPL18A, RPS5, A2M, RPS29, TNF, FLNA, SYAP1, NEDD8, SRSF2, VPS37B, PRPF8, TRIM14, SDHA, AAK1, TRAPPC1, LAMB3, UBXN4, SNW1, FURIN, POC5, CSF1, CALCOCO2, MAP7D3, IP6K1, PDIA3, SSBP1, ANKRD44, STAG2, CREBRF, AKAP13, SEC22B, CAPN2, ZNF207, SMC3, DYNLRB1, GNAS, UTRN, CHURC1, ACBD5, RAE1, IQGAP1, AP2B1, PSME3IP1, EVI2B, CTSB, UQCRQ, PRKAA1, SNX6, WDR1, TUFM, RBX1, KCNAB3, NOL8, SVIP, DHX8, RPL36, MBD5, ZFP36L2, CDC42EP3, ERP44, UBE4A, HLA-DRB1, CXCL13, YIPF5, NEMF, ITGA4, RPS16, BPTF, PCNP, PSMC6, IL6ST, ENO1, KRT5, REEP5, RFC4, GPX4, UQCRH, LGALS3, TOX2, RPS27L, IFITM1, RASA1, MT-ND5, STOM, PPP1R15B, CCDC186, ODF2L, TRAPPC10, ROCK1, ACTN4, ACIN1, TRAM1, DYNLT1, SUMO2, SAE1, FOXN3, ANKRD17, JUNB, EIF3H, ECH1, PRDX1, GPI, SBDS, ZMYM2, EMC6, RNMT, FGL2, WASHC5, IKZF2, APPL1, SRRM1, B3GAT3, RPLP0, GNAI2, STARD7, SELENOW, NUP42, GADD45B, NASP, NDUFA12, TCEAL8, SLAMF6, MDH1, LBR, NUDT4, SS18L2, CWC15, SUGT1, LYST, APOBEC3C, SELENOT, CCL4L2, UBA52, CHD4, KXD1, CHD1L, ATP5ME, MT-CYB, SNRPF, LARS1, HLA-B, NUMA1, HNRNPAB, ANXA2, TPM4, GALNT1, SMARCD2, ITGAL, HNRNPM, CALD1, RPS6KA1, RHOA, PAIP1, DARS1, SNRNP200, ACAP2, ZFP36, TIMP2, INPP4B, EZR, PCNX2, CCDC141, FGD3, PTEN, CLDND1, SNX1, CAP1, RPL5, NMI, BTG1, CD52, TAOK3, TMEM14A, APBB1IP, CD58, CLEC2B, UBB, MIIP, TPR, MRPL52, TSC22D3, RNF130, NCOR2, NOP10, TMC6, TOR1AIP1, HAX1, STK17A, PDCD5, OSBPL3, N4BP1, UBE2H, SCAF11, RNF145, KRT14, S100A4, NAT1, GCNT1, EEA1, LSM2, MOB3A, DDX18, PPM1G, ZNF800, STK17B, POMP, NXT1, MYADM, RPLP1, FUS, FCER1G, DHX15, PPIA, TBCA, PIGK, HNRNPLL, AKAP5, ATP1B1, KLF6, PNN, TXNDC17, PPP1CB, ACTR3, NUDC, HCST, SLC16A7, LAG3, FYCO1, SCYL2, HSP90AA1, CEP135, BCAS2, GRPEL1, HLA-DQB1, ZNF33A, PLEKHA2, NPAT, KAT6A, STAT4, RRP36, FBXO9, EIF3I, ARAP2, TRIM52, ARHGAP15, H2AZ2, CHTOP, MTRFR, METTL2A, MDM2, EGR2, ANXA6, ZNF331, SIRPG, ATXN2L, BRK1, CNOT2, SARAF, NKG7, METTL17, PDCD6IP, RNF114, VPS35, GADD45A, HSD17B11, TAGLN2, P2RY10, CTSC, BBIP1, ALOX5AP, VPS28, DNAJC17, GLB1, TLE5, CIRBP, STIP1, XRN1, DDX5, DUSP11, TPSB2, NDUFA7, USP32, SLC3A2, LNPEP, TAB2, EIF1AX, RPS10, RAC1, NOP58, ARHGAP25, SELENOP, SPEN, G3BP1, PRKDC, UBE2I, ATXN1, YTHDF3, RAN, LSM5, PRKAR1A, RBM25, SNRPG, MRPL41, LGALS8, WAPL, NFKBIZ, BZW1, ZBTB38, RPS27, ILF3, OGA, ZNF44, TXN2, NAA50, TMEM123, PSMC3, CALM1, NR4A2, STK4, TMEM131L, CMC1, SYPL1, MRPL57, GZMM, OXA1L, RPA2, ATP5MK, SEC61B, NDUFS5, HLA-DQA1, SRP72, EIF4A2, SNRPD1, KDM5B, TAF15, OPTN, BCL2A1, PSMA4, CAPRIN1, COPZ1, NDUFA13, UHMK1, DDT, SSB, PPP4R2, CTNNB1, NCK1, SURF4, TMC8, MARCHF6, ANAPC11, SF3B6, UBE2L6, G3BP2, TASOR, MGST3, KIF5B, VOPP1, MRPL19, HLA-DPB1, SAT1, TAF13, BAX, ARHGDIB, CD160, SAP18, ANP32A, TOPORS, ZNF292, DGUOK, CXCR4, PPP1R14B, MIMS2, RPAP2, TNFRSF18, TGFBI, HMGB2, SPCS2, SP140L, DENR, CBLL1, RPL22, RPS21, CD3D, ATP5MF, KDM1A, TRAPPC3, RABIF, HNRNPC, NUTF2, DUSP2, FNBP4, TUBB4B, H2AZ1, MLX, GSTK1, CRBN, LAGE3, PARP8, CTSA, WBP4, PRDX2, DNTTIP2, CYLD, INPP5D, LITAF, ADCY3, MORF4L1, UBQLN1, APOLD1, NDUFB4, RAB2A, ANKIB1, VPS41, NT5C3A, IL18R1, CALM2, RASGEF1B, DAD1, PHF3, GATA3, CNBP, GLRX2, CCNG2, RPL35A, TUBA1B, RNF7, PRMT2, GNG11, SH2D1B, SEPTIN9, SAMSN1, IPO9, VWA5A, MT-ND1, BAG5, BRCC3, SPP1, SERP1, SLTM, ATP5F1B, RASGRP1, LAIR1, ZNF195, CNN2, C3orf38, CD74, SLF2, EEF2, SEC13, CDK12, DZIP3, SDCBP, COX6A1, TSPO, NDUFB6, PHF20L1, PAPOLG, POLE4, ELMO2, ESF1, GMPS, ZRSR2, DNAJC15, H1-4, FKBP5, CEMIP2, TYROBP, LDHB, SRSF3, EIF2S2, ISCU, NOL7, PLAU, CD7, GNG5, TMED9, STMN1, CCT6A, ISG20, SRPRA, ARHGAP18, LEO1, PRP4K, POLR2A, DNAJB14, FOXN2, SLC25A6, CLK4, MYO1E, NR3C1, CAST, ITM2A, KLHL27, CNOT1, UFM1, PAG1, ANXA1, PLCG2, MAPK1, SELENOK, COX14, NCKAP1L, JAK3, TPSAB1, CD164, JMJD6, NDEL1, KTN1, PHACTR4, HDAC9, PRKD3, LMF2, HNRNPH2, TPM3, GDI2, MBNL1, HNRNPR, TERF2IP, PUM2, CGGBP1, NDUFB3, SUCLG2, ANKLE2, EMC7, LDHA, SYNCRIP, CAPN12, ADIRF, MRPL51, GZMA, PLAAT4, GPR174, PTPN11, NUFIP2, RPL23A, TRMT112, RPS12, PRDX5, ASAH1, SUN2, AKNA, TSPAN14, KLF10, DNAJA4, TRA2A, COX6C, ATP1B3, DHRS7, LAPTM5, IVNS1ABP, RPL41, FAM120B, ITGB3BP, ARHGEF12, RPL36AL, APRT, TRIM44, PPIB, ANKRD49, TCEA1, PIK3AP1, SEPTIN6, SLC25A3, ACTG1, MAP3K8, S100A16, FAU, API5, GGNBP2, LINS1, PRELID1, SNRPB2, HINT1, RPL39, PRRC2C, HNRNPA0, TRAF3IP3, FOS, JTB, GLIPR1, GBP1, PGK1, SENP6, FLI1, HK1, MT-CO1, TBL1XR1, LDAF1, CALR, USP22, ITGA1, GNG2, B2M, GTF2B, TIPRL, SLFN13, SYF2, PNRC2, NME1, ZFP36L1, UBE2D2, TOMM7, RABGAP1L, ZBED5, CSNK1G3, SH3BGRL3, MRPS5, FIBP, SF3B1, TALDO1, CENPC, ZNF121, ZNF808, ATG12, CCNI, COX5A, TBCB, EIF5B, IK, TDG, RPS4X, SNRPD2, DGKZ, RPS27A, THOC7, MRPL49, DDX6, SERINC3, NBAS, XRCC6, PRDX3, PTPN22, MLLT11, CFLAR, LMO4, RACK1, RIC8B, PPP2R2D, POLR2F, GIT2, APP, ALKBH5, PYHIN1, ARPC5L, LMBRD1, CD46, OSTF1, ACTR6, CD37, NSA2, ACAP1, MAP3K2, ANKRA2, UQCR10, HSBP1, TRIP12, ENY2, SRI, VMP1, NFE2L2, COMMD6, SPARCL1, HSPD1, PODN, APLP2, LSM14A, FAM76B, KIF20B, CUL4A, CASP4, RSRP1, BRD2, IL32, SEPTIN1, LAMTOR4, IFI44L, PPP1R10, ACTB, KMT2C, DPT, ISOC2, RPL37A, POLR2J, ITM2C, KLRD1, AP3B1, DLG1, SLA, RPL7, TCF12, FAM204A, RHOF, CWC22, XCL1, ATP5PD, CTSG, SEC11A, DUSP10, DAP3, MT2A, EWSR1, SRRM2, RNASEH2B, BCAP29, OS9, CDC23, S100A9, VBP1, EIF2AK2, SAFB2, CCAR1, PHB2, AHNAK, PDIA4, MRPS18C, NUCLEOLIN, SFPQ, NRBF2, STMP1, RHOG, ADIPOR1, USP15, IRF2BP2, RPL4
Column: 13073_2024_1320_MOESM7_ESM.xlsx-PDL1-low_PCRvsMPR_diffexpresse-gene_id

Genes (1217): KRT6A, MZT2A, SLTM, TIMM17A, CCL2, RPLP2, NEDD9, SERBP1, ZC3H15, CD69, ABI1, SQSTM1, SLK, A2M, RALGAPA1, CALU, TPRKB, FSAF1, AIMP1, GPX4, RASSF5, PICALM, COIL, TGFBI, SEC24A, TXN, CLEC2D, PHF20L1, YY1, MRPS21, ATP5F1A, IGFBP7, SHMT2, RPL27A, NSFL1C, PUF60, MDH1, BAZ1A, NAE1, PSMB2, IFT25, LYRM4, FOXO1, DAZAP2, TMEM60, FTL, TAB2, LPIN1, RPS13, BROX, ZEB1, UCHL3, VRK1, AURKAIP1, LDHA, UBR5, TMEM59, MTLN, SNRPF, OGT, ESD, MIEN1, TXNIP, TAPBP, HSPA9, PRDM2, ATP1A1, STARD7, DUT, VAMP5, HIKESHI, GTF2B, PPP1R10, SKIL, CD3E, ZMIZ1, TLK1, PRKDC, RSU1, DMAC1, RABAC1, RPL5, PPIL1, EBNA1BP2, IRF1, PSMC4, SPP1, HLA-DPB1, SGMS1, FURIN, COX7C, SPARCL1, COX6C, LMO4, MLEC, DNAJC15, USP16, PSME3IP1, UCP2, SLC27A2, STAT1, STAMBPL1, TMEM248, SKA2, SRPK1, HSPA4, ARAP2, MRPL4, SGK1, FAU, PSME1, XRCC6, HLA-C, FAM32A, TXNRD1, ACTN4, SOX4, ELOF1, FERMT3, SNRPB, OGA, ATP5PO, KRT13, DNAJC2, EIF2AK1, SMC5, AHNAK, IER5, EIF3B, RPS20, DCTN3, ATF3, RAB6A, LGALS1, NDUFA13, GPR65, HIVEP1, CNOT7, MED13L, RPL37, NDUFS5, NAP1L4, RASGRP1, KLRB1, PPP2CA, EIF3G, IFI44, RCOR3, COPS6, NUMA1, BZW1, ATF4, IFI44L, CD177, BTG1, METTL9, RHOC, VTA1, UBE2G2, VPS29, MT-ATP8, DICER1, UBALD2, SLC2A4RG, NOB1, RAB4A, LYPLA1, CD164, SSR1, IKZF3, SMS, NDUFAB1, LEPROTL1, TMEM160, CFLAR, TGS1, YAF2, AQP3, PJA2, PLIN2, RPS14, SAMSN1, JOSD1, ATP5MC3, PSMA7, ENTPD1, MRPS18C, TPSB2, IER2, LCK, ANAPC16, GLIPR1, LTA, B3GNT2, PSMD11, ILF3, FCER1G, CAT, TSC22D3, SMDT1, SLA, IL18RAP, IARS1, MTHFD2, POMP, ATF2, RPL23, UBE2L6, ITM2C, MICAL2, ZFP36L2, HNRNPH3, GPX1, MRPL50, HSPB1, EIF1, NUCKS1, HIGD2A, YBX1, PLSCR1, XRN1, ATOX1, NIPBL, RPS28, MITD1, NDUFA3, SNRPB2, IER3, MTIF2, PSMF1, OLA1, FAM162A, FBL, DLD, MAP3K8, FAM120A, LIPA, ATP5IF1, XPO1, SELENOW, FRG1, EXOSC8, CD52, SRPK2, GADD45B, BHLHE40, TNFAIP8, SMIM15, ATP5MK, TCP1, ZNHIT1, TTC1, MOB3A, POLR1D, RPS15A, SAFB, WBP11, ATP5MC2, KMT2C, GCNT1, NAA38, COX7B, MT-CO2, B2M, ICAM3, NDFIP2, RPL36AL, HNRNPAB, SPOCK2, C9orf78, NCBP3, RPL12, OCIAD1, BRD7, DNPH1, MZT2B, OSBPL3, OARD1, CFL1, CXCR6, UGP2, DHX15, RNF11, RPS16, ELF2, LUC7L3, TMSB10, UQCRQ, PRMT2, C1QBP, SAP30BP, TRIM22, SERP1, RPL31, MTDH, BBLN, HMGN2, SPATS2L, AKR1A1, NDUFB6, H4C3, SKAP1, PPP1R18, RPS7, BLZF1, TCF12, ASXL1, SSR4, MRPS33, UTP11, NDUFS1, SON, RBM25, ZCCHC17, TMCO1, SRSF6, PSMA5, CWF19L2, HSPD1, LAYN, SUMO3, BCL2A1, S100A7, TMEM123, FAM133B, PTPN22, HLA-DRA, ITGB1, USP34, ATRAID, ELP2, TPD52, U2SURP, HSPE1, UQCRH, TRMT112, NFYB, CD5, MPC1, ALG13, EML4, CRIPT, PA2G4, SAR1A, DNMT1, FTH1, ADSS2, EIF1AX, WTAP, CCL4L2, ACTB, RPS24, RSF1, RFTN1, MGP, KRT10, NDUFB3, SRP54, CALR, PRDX3, SH2D2A, COX14, PSME2, CLK3, LARP1, RUNX1, ROCK1, NDUFS3, CADM1, TMF1, PHACTR2, TIMM13, RPL23A, BATF, IL6ST, SEL1L, SRSF2, PTPN1, SF3B2, MRTO4, SNRPA1, CTSD, ZNF644, CNIH1, CD3D, SPATA13, CCNI, CLSTN1, IAH1, CIRBP, DAP3, DST, CDC37, RBBP6, KRT17, NDUFB1, SEC61G, RPL36, IKBKE, GBP1, H2BC15, NIPSNAP2, ANP32B, MT-ND4L, TAP1, CFAP97, PRDM1, LASP1, PTER, SLC25A6, PIGF, CSNK1A1, MT1F, ZC3HAV1, STAT4, RPS23, BIN2, NFYC, SOD1, C19orf12, TENT2, PRF1, ZC3H13, DNAJB9, IGF2R, RRN3, RSAD2, RARS2, GOLGA4, CAMLG, EIF4A3, NDUFB5, OXNAD1, LIMS1, ARPC5L, CCDC50, CCR5, SELENOK, CCNG1, RPS15, NEK7, CEBPZ, SPN, RPS3A, MYNN, PSMA1, PDE4B, S100A10, TUT7, GABPB1, RPL4, ADD3, ANXA1, THEM4, IL18R1, SNX2, RAB1A, EVI2A, PKIA, PNPT1, MKLN1, TMEM14C, PARP14, ETFB, GATAD2B, EMC7, TUBB4B, OAS3, GUSB, SNX20, EIF2S1, NOP56, STXBP3, ARL4A, MAF, CTR9, ATP6V0E1, CTSL, ANKIB1, HLA-DQB1, NDUFC1, ZNF331, PPP4R3A, MLF2, XAF1, IFITM3, RPS4Y1, GLRX, NCALD, FUNDC2, HLA-E, GLO1, SENP7, BEX3, VAV1, BAX, UBR2, TNIP3, IL1R1, SSB, CRADD, RPS21, OAS2, HNRNPA1, HNRNPF, CARHSP1, NMT1, HSP90B1, PPHLN1, IKZF1, ILK, F5, FLOT1, PSMD4, IFIT3, RBM23, CXCR4, COL3A1, EMC4, LCP2, POLR2K, SNRNP35, MX2, LY75, KDM5B, CCNH, GHITM, IFI27, P4HB, CSDE1, AP2M1, CAB39, TBCB, FNBP1, MBOAT7, POU2F2, SP110, SNAP29, ACP1, PPM1B, ANKRD36, FYN, SDF2, GNB2, THUMPD3, MRPL14, RTF1, SATB1, S100A4, TMEM14B, RPS19BP1, RPL22, RHOH, RPL38, SYNCRIP, TRPM7, DOCK10, UBL5, PSMB1, CYB5B, STAM, WDR82, TSG101, WNK1, CHST11, SIRPG, EIF3K, RAB10, TNFRSF18, TARDBP, NFKB1, NHP2, YWHAG, VAMP8, TUBA4A, KIF3B, PTPN11, SAMD9, SMNDC1, TNFRSF1B, MT1E, PMVK, RPLP1, POLE4, TIAM1, TOMM7, RSRP1, CCT2, NR4A1, RBM3, ISG20, PPT1, PIM2, FKBP1A, AKAP13, EIF4G3, DNM1L, RBL2, NUP62, HECTD1, GPBP1L1, SF3B1, IL33R, COX20, PRELID1, ILF2, RPL13, TAF1B, KHDRBS1, NDUFB4, CHURC1, PPP2R5A, ERO1A, PPP1CC, G3BP1, IL12RB1, VCP, TSPAN17, MED4, RTCA, TAGAP, TMED9, SUPT5H, VPS13C, RPL21, TRAF5, EWSR1, BCLAF1, MGST2, PPP4R2, UQCRB, GORASP2, RPL39, AP3B1, RPL9, NDFIP1, EEF2, RPS5, SRI, SERPINB9, DHX9, SELENOH, KPNB1, ZFR, EED, WDR33, RGS1, SRSF1, ICOS, ARID5B, NAMPT, CCT7, MT-ND4, MPHOSPH6, RYBP, RPL8, RAB2B, HADHB, LIMA1, KDSR, TM9SF2, SLFN12, IFNGR1, STAU1, FANK1, TENT5C, RALBP1, PUS7L, BRIX1, BRK1, OST4, TNFRSF4, PPM1G, ACTG1, PRNP, SUZ12, WAC, EPSTI1, VPS35, SDHAF2, CYBA, RPAP3, PARP12, UQCR11, ARHGAP9, EIF4H, RNF13, TAP2, TMSB4X, SNX4, MDM2, CNBP, RPL27, ZNF146, LEO1, TFRC, CASP8, RPS3, NOLC1, CLDND1, KRT14, HMGB2, ITGB2, PELI1, MRPS23, GYG1, MALT1, SRGN, SH3BGRL3, DCN, LY96, RPS27A, PRPF38A, IL21R, MRPL27, STMP1, DYNC1H1, BCL2L1, MUS81, RPAIN, PLEKHB2, CD70, PRDX1, SHOC2, MBD2, RPL35A, DIAPH1, SYNGR2, ZBTB38, NICOL1, PCED1B, OXA1L, PNRC1, ATP6V1D, TRA2B, CRBN, PNKD, MIDN, LMAN1, CXCL8, EEF1E1, VPS4B, BOD1L1, GLS, CGGBP1, CXCL1, VAPA, NOP10, SRSF4, PRKAR1A, GUK1, WWP1, EGR1, BCL11B, PPP6R3, CENPC, ENY2, ENO1, KARS1, ZCCHC9, RFC4, INPP5F, AKAP10, KPNA2, GNAS, CHD8, PTPN7, RECQL, SNX5, VIRMA, FOSL2, CTCF, RBM7, MYC, CNOT4, ATP8B2, DDX39A, HNRNPD, PBDC1, COX6A1, THOC2, PLP2, BIRC6, ACAP1, SDF4, CPEB4, MRPL55, SBDS, P2RY10, RPL37A, PPP1R15A, ZC2HC1A, HMGN3, DECR1, NDUFA2, RBM39, TIMM10, ATP6AP2, FNBP4, SCAND1, PET100, ANP32A, ARHGAP25, ROMO1, POLR2G, GOPC, SDAD1, ATP5F1E, DERL2, CCL3L1, LST1, EIF1B, RPS27L, NARS1, CCDC85B, PIP4K2A, UFM1, TNIP1, ACADM, TIMP1, CACYBP, KDM5A, GNG5, PAG1, MRPS6, TARS1, ASCC3, ATP6V1G1, ARPC3, UBE2N, PCBP1, UBE4A, PABPC4, DNAJA1, HCST, NFKB2, ARID1A, CAP1, PDXDC1, TRIAP1, SELL, RPAP2, RPL32, IL1B, RPL11, MTREX, H1-2, YIPF4, ARID4B, COXFA4, SAMD9L, RNF5, TUBA1B, BCAS3, TAGLN2, EVL, NDUFA11, SUPT4H1, MT1X, CSRNP1, TRA2A, SRP14, RPS17, USP1, BAZ1B, WDR43, KCNAB2, PUM2, YWHAB, IMMT, LGALS3, POLR2J, GNLY, RDX, SLFN5, PPP2R5E, FOS, IFI6, CCDC28A, RPL14, REST, PCMTD1, ZNHIT3, ITGB1BP1, RESF1, METTL5, ME2, CCDC186, CXCR3, RAF1, COX7A2, TFG, GOLGA8B, TNRC6B, GNAI2, LAP3, AK6, XRCC5, SFPQ, HLA-B, LY6E, TMX1, RGS2, PPIL3, CD3G, RPS26, MAPK1IP1L, CMTM3, AP2S1, MED1, PYURF, MAPK6, ATM, LUM, VMA21, HMGN1, LSP1, HAT1, PARP9, PTGER4, LAPTM4A, IL1R2, MRPL42, ECE1, GRSF1, HSPA1B, ARF6, ATP1B1, RCAN3, DDIT4, MRPL52, CISD3, OSBPL8, TRMT13, FNDC3B, RGCC, NUDT5, TMEM167B, CSGALNACT2, ACADVL, UBA52, GMNN, FRMD4B, GPI, SPRR1B, ZNF638, EP300, MX1, KLHL9, EFHD2, ZNRD2, VEZT, HCLS1, REL, JUN, PPWD1, TPP1, AP5M1, RPS19, HNRNPDL, WDR26, CPSF2, SP3, ATP1B3, CCL5, SIRT2, SAMHD1, MT2A, DR1, PLEKHA2, KRAS, BID, AKAP5, SOCS3, MTIF3, ARGLU1, PSENEN, SOCS1, CCL4, COQ10B, ATP13A3, LSM8, PPP4C, HPF1, ECI2, LAMTOR4, ADI1, LMNA, TNFAIP3, TXNDC17, HERPUD1, UTP4, COTL1, HNRNPH2, TMA16, BST2, TBPL1, EIF5A, CCR1, DDIT3, ORMDL1, HSPA1A, PAK1IP1, ABT1, CARD16, LBR, SUMO1, KGD4, PPFIA1, CSF1, CYC1, CDV3, STAT3, HAVCR2, DHRS7, CHCHD2, PSMD1, CCT8, NOL8, PPP1R15B, SGTB, ELOVL5, PDIA3, ERGIC3, COPZ1, TAF7, UBA3, SRP19, ETNK1, OASL, R3HDM1, BCCIP, CDK2AP2, PSPC1, MYH9, ZCRB1, ZFP36L1, SDC4, STAG2, WSB1, GRIPAP1, CCDC43, TRIB2, PBXIP1, RACK1, KIDINS220, TCEA1, NXT1, LAX1, UBE2S, MACF1, RILPL2, TCERG1, HNRNPLL, VKORC1, DYRK1A, SPCS1, DUSP5, CD99, C6orf62, CTSB, PTTG1, HNRNPR, TAOK3, TIMCC, KIAA1143, DDX6, BPTF, ARHGDIB, ADTRP, IPCEF1, PHTF2, CD28, HINT1, RPS27, OCIAD2, DUSP2, EIF2AK2, PRMT1, IFIH1, BSG, GZMB, CCL22, AMZ2, RPL30, HSP90AA1, G3BP2, FIS1, PDIA6, CAPZA2, KIF2A, ANKRD36C, RANBP9, COMMD6, CST7, ATP5PD, CD2, MGST3, ZC3H14, CYCS, CDKN1B, ACTR3, SELENOF, TMBIM4, DPP7, OSTC, IL32, UBE2V2, COA3, NUDT21, ADAR, CD53, PSMC1, HSPA5, TXN2, DENND2D, SH2D1A, CNTRL, DDX10, SARAF, BAZ2A, ABCF1, PIK3R1, CITED2, FKBP5, SRRM2, RORA, BRD4, COX5B, TMEM154, SFXN1, GBP2, PTGES3, RNF19A, TATDN1, RPS29, PDHB, GTF2F1, EFCAB14, ATAD1, PSIP1, RPL24, IL7R, PAF1, STAG1, ANKRD17, RPL18, NSD3, CASP3, MCTS1, RPL41, RPN2, ARLN, DDX60, TRIP4, SLC7A5, NCOA3, NDUFA6, COPS9, CLPP, ASH1L, PDCD10, PTP4A1, CANX, HSBP1, GSPT1, RFC1, GNB1, CHCHD1, HM13, SVIP, LRPAP1, COL6A3, PSMC5, ASAH1, RPL13A, USO1, TSLIG2, SRSF7, BCAP31, YPEL5, PERP, EIF2B3, NDUFAF3, NBDY, GM2A, EIF6, ZNF207, GBP3, HPGD, GSTP1, ARL14EP, IL2RB, PSMC6, VCF1, HMGB1, HSD17B10, RPS12, IRF2, KMT2A, TPM3, CELF2, SUB1, CREM, ANKRD11, COPS8, PPIG, CBLB, ISG15, NR4A3, EIF4G1, ARL5B, BCAS2, PYHIN1, DNAJC10, MT-ND3, RBM17
Column: 13073_2024_1320_MOESM8_ESM.xlsx-P20112001_IPR_T_BvsMPR_T_B_diff-gene_id

Genes (947): DBI, ETF1, LMAN1, MX2, NDUFC1, TPM4, ARID4A, AKAP9, CRADD, ASXL1, RPF2, TOB1, RPS27L, TBC1D10C, LAPTM4B, PAPOLA, DNAJC15, POLR2J, GLRX, SLC2A3, MRPS31, KLF10, PCGF5, RASA2, CD99, BIN2, DMAC1, SUCLG2, MKLN1, NIFK, DR1, EIF5B, TMEM183A, TBC1D4, ARID4B, KRT17, STAT4, PBDC1, PDXDC1, MRPL13, ARL6IP1, HSPA8, BRIX1, DAP3, YWHAE, SLC2A1, SMS, CSRNP1, WDR46, CCL3L1, JAZF1, IL33R, SPN, ATP8B2, RBM23, NDRG1, SLC7A5, GCC2, CCDC50, CFAP97, ID2, RGCC, VPS4B, CD2, RPS24, TBL1XR1, EIF3I, ROMO1, MTPN, WNK1, CMTM3, UBC, CD53, EMP3, CYRIB, REXO2, CCNI, WAC, TBC1D23, COMMD2, TNFRSF18, LTN1, COL1A1, PPP1R15A, PSIP1, KAT2B, SUMO1, DUSP16, HES1, ARRDC3, SETD2, BET1, NDUFA13, TAGAP, PICALM, RMND5A, SLC16A1, ZFAND5, ANXA2, PIM3, NOB1, SOAT1, GIT2, EBAG9, CASP3, RPL24, USP1, VPS26A, MAP3K2, DOK2, PSMC5, SLC38A2, ARHGAP18, ARHGDIB, GADD45A, LYST, LUM, SNW1, ZC3HAV1, PRMT1, PLGRKT, MAP3K8, DENND2D, S100A10, ZNG1B, FCER1G, ADAR, MX1, CUL5, ANP32B, LMNB1, BLZF1, RRP15, NFKB2, NABP1, NDUFA12, CYTH1, ATF4, LTA4H, ANXA6, DDX52, CYFIP2, NKG7, DRAP1, COL3A1, SMC3, PDE4D, GPRIN3, SPEN, LUC7L3, PFDN6, ATP5MK, LBH, UBE2L3, TAOK3, WBP11, ZNRF1, RALA, MSH2, PLEKHB2, LTA, MORF4L2, CD63, EIF2B3, GSTP1, CTNNA1, EEF1A1, PSMD1, BABAM1, FLNA, CMTM6, TTF2, DHX15, ZMYM2, RPL18A, SRP9, VDAC3, PET100, NDUFA6, UGP2, EBNA1BP2, MED13L, HINT2, ITK, SMC1A, SEPTIN9, ELOVL5, F5, SPPL2A, RASGRP1, RTF1, SRP54, RBMX, CCL4L2, MDM2, APOBEC3C, RIPOR2, LSM3, DAD1, SEC31A, SIRT2, AHR, RPS4Y1, HNRNPH2, HELZ, ARHGAP9, CSNK1D, RPS26, NUDT5, ARMC1, ARL5B, RGS16, TPX2, FCF1, EIF3K, CALCOCO2, SUB1, USP8, EIF2S3, POMP, RIGI, MRPS33, FKBP5, CTLA4, PSMA1, ZNF331, NR4A2, NDUFA3, PPDPF, TRAF5, RNF11, PTP4A1, PAICS, GABPB1, VPS13B, CERK, CYB5R4, TIMP1, ZBED5, IL2RB, CCDC47, AP2B1, NBR1, TGOLN2, DDIT4, SPCS1, FTL, CHD8, HSPA1A, CAT, FARSB, HLA-E, PABPC4, MCL1, MGME1, DUSP1, PPHLN1, SOX4, NAA10, GSPT1, LEPROTL1, TAB2, ARHGAP5, NDUFS1, TSPYL1, UBALD2, CCL3, WIPF1, ROCK1, PIK3R1, TNFRSF4, COX7A2, WDR36, PCLAF, DOCK10, PKIA, GM2A, TUBA1A, ISG15, GART, NONO, CAPNS1, CCDC25, ODF2L, MPC2, SPP1, MAPRE2, CDKN1B, SNRPB2, NFKBIA, GPX1, IL2RA, DNAJC2, YTHDF2, COA6, POLR2I, HNRNPA3, MMP12, ATP6V1G1, RNF139, HPGD, JUNB, MYO5A, ITGAE, TMEM109, EEF1D, RMDN1, CLIP1, RPS13, CADM1, NR4A3, FUBP1, CWC15, MESD, PFDN4, IL18RAP, CD44, ZFP36L1, NCOA4, MT1X, NAE1, YWHAH, PNPT1, BTN3A2, YWHAB, CNOT7, LAPTM5, TRIM24, SQLE, PARP12, DDX27, NDFIP2, SMIM7, XRCC6, GPN3, TMSB4X, IGF2R, PSMB6, PGK1, RYBP, RECQL, ERBIN, NUP62, RPS19BP1, STK38L, EPC1, PAFAH1B1, COQ10B, RPS10, IFI27, SH2D2A, THRAP3, VDAC2, TIAM1, ANKRD11, SEC61B, MRPS10, MT2A, UBXN4, PBXIP1, RPL21, VRK1, NOP53, BRD8, SFXN1, SKIL, RBM38, MRPL35, LGALS1, TNRC6B, RBM39, ADD3, IGFBP7, PHIP, UXT, SMARCC2, TNFAIP3, TMF1, ARIH2, KRT13, HSD17B10, RPS16, MRPS15, RAB7A, PSMB7, BCAP31, XRCC5, GBP3, LARP1, HADHA, AIMP1, NDUFS5, FURIN, NR4A1, MAPRE1, MRPL16, C6orf62, WDR45B, GNAS, FRG1, NOL8, IL1R1, ARPC3, CRCP, DDX55, UPF2, HCLS1, FAF2, SEL1L, JUN, ATP5MC2, RFTN1, SMARCC1, TPT1, SELENOH, EGR1, MED4, NDUFAF8, MMADHC, TMED4, RRN3, FAM177A1, MRPL54, TLN1, SLC27A2, ERP44, GAPDH, STAG1, SUPT16H, TIMM23, GNA13, A2M, LRPPRC, CYLD, IFI44L, CD247, BATF, ACOX1, ADRM1, SDHC, THOC2, SSBP1, ZEB1, USO1, USP10, C1QBP, GATA3, RBM7, DNAJC21, SPRR1B, INTS6, EFCAB14, TNIP1, SLC25A5, ANXA1, TRPM7, STAT1, PRKAR1A, DECR1, ATP5ME, NCALD, RUNX1, RRP7A, EIF2AK2, SPARCL1, RASSF5, VBP1, MYO1E, SMU1, TMBIM4, DGKA, TTC1, SLC25A6, ZCCHC17, IL2RG, LAMTOR2, KRT6A, NFYC, CTSL, THEM4, S100A8, ACTN4, RBM26, BCL2A1, PDHB, USP16, RPS15, CSF1, CYB5B, TSPAN14, RAB11FIP1, TMEM134, DNAJB4, ITGB2, CHMP1B, PAF1, SNRPB, CSKMT, ORMDL2, SYAP1, SKIC3, LAIR2, PSMG2, HLA-C, ARF6, CXCR3, PTER, SERP1, REST, NUMA1, BABAM2, CTSD, NDUFAF2, ANKIB1, KRT14, CHD1, UTS2, TUBB, DCN, CD177, SGK1, ARPC5, CD3D, UCK2, LCP2, MRPS21, H2AZ1, G3BP1, CD4, SP110, ZC2HC1A, MYL12B, EFHD2, EIF1AY, USP11, TBC1D15, AKAP11, UBE2G2, TSPO, MTREX, ZFP36, FAM162A, SCAF11, DNAJC10, RANBP1, JUND, RPS3A, RTCB, SNAP29, MAPK6, SOCS4, RORA, RCAN2, MRPS14, LIMS1, SNX2, IPO5, MRPS6, ENSA, CCR1, LCOR, RPSA, RBBP4, CBX5, SGMS1, NDUFC2, EIF3G, TMEM258, EED, DEK, ILF3, LASP1, TIMM8B, PIP4K2A, RSL24D1, GTF3C6, KRT5, DIAPH1, MIS18BP1, RPP30, PSMC6, CBLB, SYT11, CALU, GBP1, PSME3IP1, POLR2G, YIPF4, COPS9, IL16, AHNAK, RBMX2, PPP4R3A, C14orf119, OAZ1, SLC38A1, MT-CO1, CITED2, CDC40, XAF1, FOSL2, CSGALNACT2, TIMM13, PPP4C, CLPTM1L, ECH1, DTX3L, PPP6R3, ELOF1, FNBP1, MKI67, VPS28, INPP5D, PSMD12, ALAS1, IMP3, MRPL55, RAD23B, CORO1B, TBPL1, TRAPPC1, IL1B, SRP14, TDG, OST4, RCAN3, HNRNPH3, ZYX, EZH2, CXCL8, APRT, ARPC1B, SPTY2D1, RALBP1, NIPBL, ANP32E, HSPE1, MT-ATP8, GLRX3, PSMA4, COXFA4, CST7, ID3, APBB1IP, PSAP, IL1R2, EIF2A, PARP15, IFITM3, B3GNT2, C21orf91, RBMS1, BLM, FLOT1, NDUFV2, CNOT1, NDUFB3, GSTO1, RAB1A, ARAP2, DUSP2, ICAM3, CSNK2A1, SQOR, MT1E, TMEM154, TENT5C, MRPS9, ACP1, ELP2, USP38, MTDH, BCAS3, MRPS18C, TXNL4A, IFT25, ST8SIA4, MYL12A, SRGN, EIF1AX, WWP1, UQCRFS1, GOLGA4, RWDD1, B4GALT1, AMD1, FUS, ATP1A1, GLIPR1, CDC73, MKNK2, SPARC, PSMA5, CTR9, GTF2A2, DICER1, S100A4, SIAH2, BHLHE40, ELF1, SVIP, PELI1, PHF5A, TNFAIP8, MSL3, BUD23, CMC2, ATP5PD, RBM25, SRSF9, MRPL57, EVL, CXCR4, GUK1, SHOC2, AGTRAP, TMEM87B, PSME4, MYL6, GTF2B, NDUFA10, DCUN1D5, EMC3, AK6, CXCL2, PRNP, ATF2, CALR, HSPB1, SF3B4, TNF, SERPINB9, PRDX2, ITGAL, ACADVL, LY75, BAX, ARPC2, WASF2, UBE2V2, HADHB, CCDC59, MRPL1, SRSF10, DUSP5, PIM2, RUNX3, NOP10, HPF1, KIF5B, NFKB1, MRPS7, BAZ1A, CEP55, SDHAF2, MPHOSPH6, EEF2, IKBKE, REL, GZMB, HSBP1, DDX60L, PPIG, TTC3, IL7R, RPAP3, RAB8B, PARK7, COMMD6, CHAC2, IFIH1, RAN, VAV1, NME1, KDM6B, RNF10, FNDC3B, MLF2, KBTBD8, HCST, TXNDC9, CHCHD1, NDUFS3, ANXA7, RSRP1, PDCD6, HNRNPK, RTCA, APEX1, SCFD1, THOC7, MBOAT7, HSPA1B, TMEM230, NDFIP1, PPIE, C19orf12, RPL41, CSNK1G3, RSBN1L, ATG5, PSMC2, CNOT10, SRSF1, CUTA, NSFL1C, NCOR1, TRIAP1, RAB10, ICA1, RHOC, GRSF1, RNF138, TAP2, DDX3Y, MTHFD2, HSPA4, FNBP4, RPRD2, ZBED2, BTBD10, ICOS, COX6C, MZB1, FBL, FUT8, RBL2, ATF1, BAZ2A, RPS12, ORMDL1, HLA-A, RPL35A, PERP, TRMT112, RESF1, TRAM1, DYNLT1, CLEC2B, TRAPPC3, OAS1, SPOP, P2RX5, PTGER4, SF3A1, LITAF, HAX1, SAMSN1, DNM1L, IL21R, RNF4, S100A9, DDB1, NT5C3A, EIF3F, VPS35, LIMA1, FOXN3, GIGYF2, TMEM205, PARP14, SELL, PJA2, RPL26L1, CBFB, ANAPC11, BEX3, MGP, HIF1A, CNN2, CEP20, MPHOSPH8, RAD17, KLF6, MRPL4, HNRNPA1, GRB2, CXCL1, COL6A3, IFI6, ZNF654, MRPL48, RPA2, PNRC2, TAPBP, NIT2, CISD3, ACP5, AQP3, SEPTIN6, POLR2H, ACAP1, DPP7, AKAP5, TMEM248, PUM2, RPL28, MBD2, PCED1B, NUP214, RNF19A, TFRC, PRF1, RNF44, NAMPT, CMTR1, GYPC, ELAVL1, RARS2, AGL, EIF3A, SH2D1A, CCL22, LSM14A, SNX4, FOS, TRAF1, EIF5A, FOSB, SELENOF, TSC22D3, SRSF6, MRPL52, NR3C1, NDUFB7, ITGB1, PCNA, MT-CO3, TRIM22, BCL11B, LAMTOR4, POLR2K, IKZF3, SLTM, CLSTN1, VIRMA, PTCD3, MANF, TMED7, PDCD5, SPOCK2, BRMS1, PPWD1, MAP7D3, SENP7, STMP1, OSBPL8
Column: 13073_2024_1320_MOESM8_ESM.xlsx-P20112001_IPR_T_BvsPCR_T_B_diff-gene_id

Paper: PMC10985969 (part 11 of 12)
